Paper: PMC10679971
Source: Rummagene, which extracts columns of genes from supplementary tables. Genes are given as human symbols even where the study used another organism, and not in the table's order.

Column: CTM2-13-e1480-s001.docx-2-Antibodies
Caption: (shRNA) sequences targeting C9orf142 and MTBP were acquired from Sigma‐Aldrich Advanced Genomics (www.sigmaaldrich.cn) (Table **S1**)  Supporting Information  Click here for additional data file
Genes (7): MTBP, TP53, MDM2, CDK4, PAXX, RB1, CDK6
